Gene lists read by software from the paper's tables and supplementary files (Rummagene). Names were converted to human gene symbols, whatever the organism studied; row order is not kept.

Genes (15): HMBS, RPLP0, B2M, TPT1, CTBP1, TFRC, PPIB, CLTC, ATP5F1B, GAPDH, ACTB, TBP, CFL1, SDHA, MT-ATP6
Column: 1756-0500-6-34.nxml--Gene
Caption: primer combinations had amplification efficiencies greater than 95%, and correlation coefficients ≥ 0.996 (Table **1**)  Guinea pig reference gene primer validation using liver cDNAACTBATP5BATP6B2MCFL1CLTCCTBP1GAPDHHMBSPPIBRPLP0SDHATBPTFRCTPT1

Genes (13): TBP, ATP5F1B, MT-ATP6, PPIB, TFRC, B2M, GAPDH, RPLP0, HMBS, ACTB, SDHA, CTBP1, TPT1
Column: 1756-0500-6-34.nxml--Stroma_enriched

Genes (11): B2M, ACTB, PPIB, CLTC, GAPDH, TBP, RPLP0, TPT1, SDHA, CTBP1, MT-ATP6
Column: 1756-0500-6-34.nxml--Epithelium_enriched

Genes (12): GAPDH, ACTB, CTBP1, B2M, RPLP0, CFL1, ATP5F1B, SDHA, TFRC, MT-ATP6, HMBS, TPT1
Column: 1756-0500-6-34.nxml--Unnamed_3

Genes (14): CFL1, PPIB, MT-ATP6, ATP5F1B, CTBP1, CLTC, HMBS, TPT1, GAPDH, TFRC, SDHA, ACTB, RPLP0, B2M
Column: 1756-0500-6-34.nxml--Unnamed_4

Genes (13): CFL1, B2M, MT-ATP6, TPT1, TFRC, TBP, SDHA, HMBS, CLTC, RPLP0, GAPDH, ATP5F1B, CTBP1
Column: 1756-0500-6-34.nxml--Stromal_cells

Genes (14): ACTB, CFL1, TPT1, SDHA, CTBP1, B2M, GAPDH, TBP, PPIB, CLTC, MT-ATP6, RPLP0, ATP5F1B, TFRC
Column: 1756-0500-6-34.nxml--Epithelial_cells

Paper: PMC3565975
